Paper: PMC12304293
Source: Rummagene, which extracts columns of genes from supplementary tables. Genes are given as human symbols even where the study used another organism, and not in the table's order.

Column: 41467_2025_62161_MOESM1_ESM.pdf-1-S17
Genes (10): RPS28, RPS25, RPS27, RPS24, RPS21, RPS26, RPS20, RPS19, RPS23, RPS18
